Paper: PMC12602788
Source: Rummagene, which extracts columns of genes from supplementary tables. Genes are given as human symbols even where the study used another organism, and not in the table's order.

Column: 10815_2025_3616_MOESM9_ESM.xlsx-List_of_selected_proteins-Unnamed_1
Genes (13): APOA1, APOC2, APOH, BCHE, CD14, CD44, DPP4, FCGR3A, GC, ICAM1, ORM2, RBP4, TTR
